Paper: PMC9362915 (part 5 of 8)
Gene lists read by software from the paper's tables and supplementary files (Rummagene). Names were converted to human gene symbols, whatever the organism studied; row order is not kept.

Column: pone.0272017.s004.xlsx-Day0_0_0_Center_B-TFRC
Caption: them. A full list of genes for each path is provided in S3 and **S4**  Tables of genes in each path of the Adrb2-/- SMARTS model.(XLSX)  Click here for additional data file
Genes (1851): AAAS, AARS1, AARS2, AARSD1, AATF, ABCB7, ABCB8, ABCE1, ABCF1, ABCF2, ABHD14A, ABHD17C, ABI2, ABRACL, ACAA2, ACACA, ACAD9, ACADL, ACAT2, ACOD1, ACSF3, ACSL5, ACTB, ACTG1, ACTL6A, ACTR3B, ACVR1, ACY1, ACYP2, ADAM15, ADAM17, ADAM9, ADH5, ADPRH, ADSL, ADSS2, AGPAT5, AGPS, AHCTF1, AHCY, AHR, AHSA1, AICDA, AIMP1, AIMP2, AK2, AK6, AKAP1, AKIP1, AKT1, ALAD, ALAS1, ALDH16A1, ALDH18A1, ALDH7A1, ALDOA, ALG13, ALG3, ALG6, ALG8, ALYREF, AMDHD2, AMPD2, ANAPC1, ANAPC4, ANGPTL2, ANGPTL4, ANKRD35, ANKRD52, ANP32B, ANP32E, ANXA6, AP1S1, AP1S3, AP2S1, APAF1, APEX2, API5, APIP, APLP1, APOBR, APRT, AREG, ARF4, ARHGAP21, ARHGAP33, ARHGDIA, ARHGDIG, ARHGEF25, ARHGEF39, ARL1, ARL3, ARL6, ARL6IP4, ARL6IP6, ARMC1, ARMCX4, ARPC1A, ARPC4, ARPC5L, ARPP19, ASB1, ASF1A, ASH2L, ASXL1, ATAD2, ATF1, ATF3, ATG7, ATG9B, ATL3, ATP2A2, ATP5F1A, ATP5F1B, ATP5F1C, ATP5IF1, ATP5MC1, ATP5MC3, ATP5ME, ATP5MK, ATP5PB, ATP5PF, ATP5PO, ATP6V1A, ATP8B2, ATPAF2, ATRNL1, AZIN1, B3GAT2, B3GNT2, B4GALT2, B9D1, BAD, BAG2, BAK1, BANF1, BAZ1A, BCAP29, BCAT2, BCKDK, BCL7C, BET1, BEX2, BID, BLMH, BLVRA, BNIP1, BOLA1, BOLA3, BOP1, BORA, BORCS5, BRCA2, BRCC3, BRD7, BRD9, BRIX1, BSCL2, BTBD10, BUB3, BUD23, BYSL, BZW2, C1D, C1QBP, C3, CABYR, CACNG8, CACYBP, CAD, CADM1, CALM3, CAMK2N2, CAMP, CANX, CAPN12, CAPN9, CAPRIN1, CAPSL, CAPZA2, CARM1, CARS1, CASP6, CASP7, CASP8AP2, CASS4, CASTOR1, CBR4, CBX1, CBX3, CBX5, CBY1, CCAR1, CCDC124, CCDC138, CCDC18, CCDC28B, CCDC38, CCDC6, CCHCR1, CCNB1IP1, CCNC, CCNG1, CCNH, CCP110, CCT2, CCT3, CCT4, CCT5, CCT6A, CCT7, CCT8, CCZ1, CD200, CD244, CD302, CD44, CD47, CD68, CD82, CD86, CDC123, CDC16, CDC23, CDC25A, CDC27, CDC34, CDC42, CDC7, CDCA4, CDCA7L, CDK2AP1, CDK4, CDK8, CDT1, CDV3, CDYL, CEBPA, CELF1, CENPT, CEP152, CEP170B, CEP43, CEP57, CEP72, CEP76, CEP78, CEP83, CEP85, CEP89, CERS4, CETN3, CFAP20, CFAP91, CFB, CFL1, CHCHD1, CHCHD3, CHCHD4, CHCHD6, CHD7, CHEK2, CHIT1, CHKA, CHPT1, CHRNE, CIAO2A, CIAPIN1, CIB1, CIB2, CIBAR1, CIDEB, CINP, CISD3, CKAP5, CLCC1, CLEC6A, CLEC7A, CLHC1, CLIC1, CLIC4, CLNS1A, CLPB, CLPP, CLTC, CMC2, CMSS1, CNEP1R1, CNIH1, CNIH4, CNOT6, CNOT9, CNPY2, CNTF, COA3, COA4, COA8, COMMD1, COMTD1, COPRS, COPS2, COPS3, COPS4, COPS5, COPS7B, COPS9, COQ10B, COQ3, COQ4, COQ5, COQ7, CORO1A, CORO1C, CORO7, CORT, COX17, COX19, COX5A, COX5B, COX6B1, COX7A1, COX7A2, COX8A, COXFA4, CPEB2, CPNE3, CPOX, CPPED1, CPSF2, CPT2, CRELD2, CRLS1, CRYBG2, CRYZ, CS, CSE1L, CSF1, CSF1R, CSNK2B, CSRP1, CSTF2, CTC1, CTNNA1, CTNNBIP1, CTPS1, CTSB, CUL2, CWC15, CWC27, CWF19L1, CXCL13, CXCL2, CYB5R1, CYBA, CYC1, CYFIP1, CYP11A1, CYP20A1, CYP51A1, DARS1, DARS2, DBI, DCAF13, DCK, DCLRE1A, DCPS, DCTD, DCUN1D5, DCXR, DDB1, DDOST, DDX1, DDX18, DDX20, DDX21, DDX27, DDX28, DDX39A, DDX39B, DDX56, DEF8, DEGS1, DEK, DENND5A, DENR, DERA, DERL2, DESI1, DESI2, DGAT2, DHCR24, DHPS, DHRS1, DHRS13, DHRS4, DHX9, DIPK1B, DIS3, DKC1, DLAT, DLD, DMWD, DNAJB11, DNAJC1, DNAJC12, DNAJC2, DNASE1L1, DNMT1, DOC2A, DOHH, DOK2, DPAGT1, DPH3, DPY30, DRC4, DRG1, DRG2, DROSHA, DSTN, DTD1, DTD2, DTX4, DTYMK, DUS4L, DUSP16, DUSP22, DUSP8, DUSP9, DYNC2I2, DYNLL1, DYNLL2, DYNLT2B, DYRK3, DZIP3, E2F4, EBI3, EBNA1BP2, EBP, ECD, ECE1, ECH1, ECHDC2, ECHS1, ECSIT, EED, EEF1AKMT1, EEF1AKMT2, EEF1D, EEF1E1, EFCAB11, EFTUD2, EGR4, EHD2, EHD4, EID3, EIF1AD, EIF1AX, EIF2A, EIF2AK2, EIF2B1, EIF2B3, EIF2B4, EIF2B5, EIF2S1, EIF2S2, EIF3B, EIF3C, EIF3D, EIF3I, EIF3L, EIF4E, EIF4E2, EIF4ENIF1, EIF4G1, EIF4H, EIF5A, EIF5A2, EIF5B, EIF6, ELAVL1, ELOC, ELOF1, ELP1, ELP5, ELP6, EMC8, EML3, ENDOG, ENHO, ENKD1, ENO1, ENOPH1, ENTPD1, EPAS1, EPCAM, EPN2, EPRS1, ERBB2, ERBB3, ERCC1, ERGIC1, ERH, ERI1, ERLIN1, ERO1A, ESD, ETAA1, ETF1, ETFA, ETFB, ETV4, EVI2A, EXOC3L1, EXOSC2, EXOSC3, EXOSC6, EXOSC7, EXOSC8, EXOSC9, EXPH5, FABP5, FAIM, FAM111A, FAM133B, FAM162A, FAM185A, FAM216A, FAM81A, FANCB, FANCD2OS, FANCF, FANCG, FANCI, FANCL, FAR1, FAR2, FARP1, FARSB, FASN, FASTKD2, FASTKD4, FAU, FBL, FBXO3, FBXO30, FBXO44, FBXO45, FBXW7, FCHO1, FDX1, FDXR, FEN1, FGFR1OP2, FKBP1A, FKBP2, FKBP3, FKBP4, FKBP5, FKBP7, FLNB, FLOT2, FMR1, FNIP1, FOSL1, FRRS1, FSBP, FSTL3, FTSJ3, FUBP3, FUCA2, FUNDC2, FUS, FXN, FZR1, G3BP1, GADD45GIP1, GALK1, GALNS, GALR3, GAR1, GART, GAS2, GAS2L3, GAS7, GATA3, GATAD1, GATM, GCFC2, GCH1, GCNT1, GCSH, GDE1, GDI2, GEMIN2, GEMIN4, GEMIN5, GEMIN6, GEN1, GET1, GET4, GFER, GFM1, GFM2, GGA2, GIMAP7, GINS3, GLMN, GLRX2, GLRX3, GLRX5, GMFB, GMPS, GNAI1, GNL3, GNPDA1, GOLT1B, GOT1, GOT2, GPAA1, GPR160, GPR55, GPR65, GPRASP3, GPRC5A, GPSM2, GRAMD1B, GRB7, GRHL1, GRPEL1, GRSF1, GRWD1, GSPT1, GSPT2, GSS, GSTO1, GSTT2, GTF2A2, GTF2F2, GTF2H1, GTF2H3, GTF2H4, GTF2H5, GTF3A, GTF3C5, GTPBP10, GTSF1, GUSB, GYG1, GYPC, H1-3, H1-4, H2AC15, H2AZ1, H2AZ2, H4C4, HACD3, HADH, HARS1, HAT1, HAUS1, HAUS2, HAUS3, HAUS6, HAUS7, HAUS8, HCCS, HCFC1, HCN2, HDAC10, HDAC2, HDAC6, HDC, HDDC2, HDGF, HDLBP, HEATR1, HEATR3, HIC1, HIF1A, HIKESHI, HINT1, HIRIP3, HLF, HMBS, HMGA1, HMGN2, HMGN5, HMOX2, HNRNPA2B1, HNRNPA3, HNRNPAB, HNRNPC, HNRNPF, HNRNPM, HNRNPR, HNRNPU, HOOK2, HPDL, HPGD, HPRT1, HPS6, HPSE, HRAS, HRH2, HSD17B12, HSD17B7, HSF4, HSP90AA1, HSP90AB1, HSP90B1, HSPA14, HSPA4, HSPA4L, HSPA9, HSPB6, HSPBP1, HSPD1, HSPE1, HTRA2, HTRA4, HUS1, HYOU1, HYPK, IARS1, ICAM1, IDE, IDH3A, IER5L, IFI30, IFIH1, IFT22, IFT57, IGF2BP3, IGSF8, IKZF3, IL15RA, IL1R2, IL2, IL33R, IL3RA, IL6, ILF2, ILF3, IMMT, IMPA1, IMPACT, IMPDH2, INO80C, INO80E, INPPL1, INSL6, INTS10, INTS12, INTS2, INTS7, INTS8, IPO11, IPO5, IPO7, IRAG2, IRAK1BP1, IRF5, ISYNA1, ITGA3, ITGAL, ITPA, ITPR1, ITPRIPL1, JAM3, JAZF1, KARS1, KATNB1, KATNBL1, KCTD9, KDM2B, KDM8, KEAP1, KGD4, KHSRP, KIF20B, KLHDC4, KLHL27, KMT5A, KPNA3, KPNB1, KTI12, KYAT3, L2HGDH, LACC1, LAGE3, LAMTOR5, LAP3, LARP1, LARP1B, LARP7, LARS1, LARS2, LCLAT1, LCP1, LCTL, LDHA, LEO1, LEPROT, LGMN, LHFPL2, LHPP, LIAS, LIN54, LIN9, LMAN1, LMF2, LMNA, LMNB2, LMTK3, LONP1, LOXL3, LPGAT1, LRBA, LRFN4, LRIF1, LRP8, LRPPRC, LRRC40, LRRC49, LRRC57, LRRC59, LRWD1, LSM2, LSM3, LSM4, LSM5, LSM6, LSR, LUZP1, LXN, LYAR, LYPLA1, M6PR, MAFG, MAGED1, MAGOHB, MAGT1, MALSU1, MANF, MAOA, MAP2K3, MAPK6, MAPKAPK3, MARCKSL1, MARVELD2, MAST2, MAZ, MBD2, MBNL1, MBNL3, MCAT, MCM2, MCMBP, MCPH1, MCRIP2, MCTS1, MCUB, MDH1, MDH2, MECR, MED18, MED21, MED31, MED7, MED9, MEMO1, METAP1, METAP2, METRN, METTL5, MICU1, MID2, MIF, MIF4GD, MIPEP, MIX23, MLEC, MLF2, MMACHC, MMADHC, MMD, MMGT1, MMS22L, MMUT, MND1, MOB1B, MOGS, MORF4L2, MORN2, MORN4, MPHOSPH6, MPI, MPST, MPZL2, MRC1, MRE11, MRPL1, MRPL11, MRPL12, MRPL13, MRPL15, MRPL16, MRPL17, MRPL18, MRPL2, MRPL20, MRPL22, MRPL27, MRPL28, MRPL3, MRPL34, MRPL35, MRPL36, MRPL37, MRPL39, MRPL4, MRPL40, MRPL42, MRPL44, MRPL45, MRPL46, MRPL47, MRPL48, MRPL49, MRPL51, MRPL52, MRPL54, MRPL57, MRPL58, MRPS11, MRPS12, MRPS14, MRPS15, MRPS16, MRPS18A, MRPS18C, MRPS2, MRPS21, MRPS22, MRPS27, MRPS28, MRPS31, MRPS35, MRPS5, MRPS7, MRTO4, MSC, MSH6, MSL3, MSTO1, MTAP, MTCH1, MTCH2, MTFP1, MTG1, MTHFD1L, MTHFD2, MTMR9, MTO1, MTREX, MTRF1, MTX1, MTX2, MUC1, MYCBP, MYCN, MYEF2, MYG1, MYO19, MYO1B, MYO1C, MYO1G, NAA10, NAA15, NAA16, NAA20, NAA38, NAA50, NAF1, NAGPA, NAMPT, NANS, NAP1L1, NARS1, NASP, NAT10, NCBP1, NCBP2, NCF4, NDC1, NDE1, NDUFA10, NDUFA11, NDUFA12, NDUFA5, NDUFA8, NDUFA9, NDUFAB1, NDUFAF1, NDUFAF2, NDUFAF6, NDUFAF7, NDUFB10, NDUFB2, NDUFB4, NDUFB6, NDUFB8, NDUFB9, NDUFC1, NDUFC2, NDUFS4, NDUFS5, NDUFS8, NDUFV1, NDUFV2, NEDD8, NEFH, NEK4, NEK6, NEK7, NELFA, NELFE, NETO2, NEURL1B, NF2, NFAT5, NFKB2, NFS1, NFU1, NFYB, NHLRC2, NHP2, NHSL2, NINJ1, NIP7, NIPA2, NKAIN1, NLN, NMD3, NME1, NME2, NME3, NME6, NME7, NMRK1, NMT1, NOA1, NOC4L, NOL10, NOL11, NOL7, NOLC1, NONO, NOP56, NOP58, NOP9, NPAT, NPDC1, NPLOC4, NPM1, NPW, NR2F6, NSDHL, NSMAF, NSMF, NSUN2, NTHL1, NTMT1, NUCKS1, NUCLEOLIN, NUDC, NUDCD1, NUDCD2, NUDT1, NUDT16L1, NUDT19, NUDT2, NUDT4, NUDT5, NUP107, NUP133, NUP155, NUP160, NUP205, NUP37, NUP42, NUP43, NUP54, NUP62, NUP85, NUP88, NUP93, NUP98, NVL, NXT1, ODC1, ODF2, ODF2L, OGT, OLA1, ORC2, ORC6, OSGIN2, OSR2, OSTC, OSTF1, OTUD6B, OXCT1, OXNAD1, PA2G4, PABPC4, PACSIN2, PAFAH1B3, PAICS, PANX1, PAOX, PAQR3, PAQR4, PARK7, PARL, PARP1, PARP2, PAXIP1, PBDC1, PBX3, PCBP1, PCDHGC3, PCDHGC4, PCNA, PCSK4, PCYOX1L, PDAP1, PDCD1LG2, PDCD5, PDHX, PDIA3, PDIA4, PDIA6, PDK3, PDSS1, PDZD11, PDZD9, PEBP1, PELO, PELP1, PET100, PEX7, PFAS, PFDN1, PFDN4, PFDN6, PFKL, PGD, PGK1, PGP, PGRMC1, PHB2, PHF10, PHF21B, PHF5A, PHGDH, PHLDB1, PI4K2B, PIANP, PIDD1, PIGF, PIN1, PINX1, PITRM1, PKIG, PKM, PLA2G2D, PLA2G7, PLAA, PLAGL1, PLAU, PLD4, PLEKHA2, PLEKHB2, PLOD2, PLP2, PLPP2, PLPP5, PLRG1, PLSCR1, PLXDC1, PLXDC2, PLXNC1, PMCH, PMM1, PMPCA, PMPCB, PMVK, PNO1, PNP, POC1B, POC5, POGLUT2, POLA2, POLD1, POLD2, POLD3, POLDIP2, POLE3, POLH, POLR2B, POLR2E, POLR2F, POLR2G, POLR2H, POLR2I, POLR2J, POLR3K, POMP, POMT1, POP1, POP4, POP5, POU2F2, PPA1, PPA2, PPAT, PPFIBP1, PPID, PPIF, PPIG, PPIL3, PPIP5K2, PPM1G, PPP1R7, PPP1R8, PPP2R3C, PPP3CA, PPP5C, PRDM5, PRDX1, PRDX2, PRDX3, PRDX4, PRELID1, PRELID2, PRELID3B, PREP, PRKAB2, PRKACA, PRKAR2A, PRKCA, PRKCG, PRKCI, PRMT1, PRMT5, PRMT7, PRPF19, PRPF31, PRPF38A, PRPF40A, PRPS1, PRPS2, PRR5, PRUNE1, PRXL2A, PSMA1, PSMA2, PSMA3, PSMA4, PSMA5, PSMA6, PSMA7, PSMB2, PSMB3, PSMB4, PSMB5, PSMB6, PSMB7, PSMB8, PSMC1, PSMC2, PSMC3, PSMC3IP, PSMC4, PSMC5, PSMC6, PSMD1, PSMD11, PSMD12, PSMD13, PSMD14, PSMD2, PSMD3, PSMD5, PSMD6, PSMD7, PSMD8, PSME3, PSMG1, PSMG2, PSMG3, PSPC1, PTBP2, PTCD3, PTGER2, PTGES3, PTGR1, PTMA, PTPA, PTPMT1, PTPN3, PTPN4, PTPN9, PTPRS, PTRH1, PTRH2, PUS10, PUSL1, PVR, PWP1, PXMP2, PYCR3, QRFP, RAB27A, RAB29, RAB34, RAB39B, RABGGTB, RABL3, RAD1, RAD18, RAD21, RAD23A, RAD23B, RAD51C, RAF1, RAN, RANBP1, RANGAP1, RAPGEF5, RAPSN, RARS1, RASD1, RASL11A, RAVER1, RBBP4, RBBP7, RBL1, RBM14, RBM15, RBM17, RBM8A, RBMX, RBMX2, RBMXL1, RCC1L, RCC2, RDM1, RDX, RECK, RECQL, REEP2, REEP4, REEP5, RET, REXO2, RFC2, RFWD3, RHBDF2, RHEBL1, RIDA, RIOX2, RIPK2, RIPK3, RIPK4, RIPOR3, RMDN3, RMI2, RNASEH2A, RNF126, RNF138, RNF149, RNF168, RNF19B, RNF26, RNH1, RNMT, RNPEP, ROGDI, ROMO1, RPA1, RPA3, RPAP3, RPF2, RPGRIP1, RPIA, RPL26, RPL27, RPL35, RPL37A, RPL39L, RPL41, RPN1, RPP30, RPP40, RPS19BP1, RPS27A, RPS27L, RPS29, RPS6KA6, RPSA, RRBP1, RRP12, RRP1B, RSL1D1, RTCA, RTEL1, RTN3, RUVBL1, RUVBL2, RWDD1, RWDD2B, RWDD4, RYK, S100A13, S100A3, S100A8, S1PR2, SAC3D1, SAE1, SAMD1, SAMM50, SAP30, SAR1B, SARS2, SASS6, SAXO6, SCAP, SCARB1, SCCPDH, SDHAF3, SDHB, SDHC, SDHD, SEC13, SEC24D, SEC61B, SEH1L, SELENOI, SEMA4C, SEMA6B, SEPHS1, SERBP1, SET, SF3A1, SF3A3, SF3B3, SF3B4, SF3B5, SFPQ, SFXN1, SH2D1A, SH2D2A, SH3BGRL3, SH3BP4, SHMT2, SHQ1, SIGMAR1, SIRPA, SIVA1, SKA2, SKIC8, SLAMF6, SLBP, SLC12A2, SLC15A3, SLC16A1, SLC16A3, SLC19A2, SLC1A4, SLC1A5, SLC20A1, SLC24A5, SLC25A10, SLC25A3, SLC25A33, SLC25A39, SLC25A4, SLC25A5, SLC29A1, SLC29A2, SLC29A4, SLC2A3, SLC33A1, SLC33A2, SLC35B1, SLC35E4, SLC35F2, SLC35G1, SLC38A1, SLC39A6, SLC39A8, SLC4A8, SLC66A3, SLC7A1, SLC7A3, SLC7A5, SLC8B1, SLC9B2, SLFN12, SLIRP, SLX9, SMARCA5, SMARCB1, SMARCC1, SMC1A, SMC3, SMCO4, SMN1, SMPD4, SMS, SMYD1, SNF8, SNRNP25, SNRNP27, SNRNP35, SNRNP40, SNRPA, SNRPA1, SNRPB, SNRPB2, SNRPC, SNRPD1, SNRPD2, SNRPD3, SNRPE, SNRPF, SNRPG, SNX16, SNX8, SOCS2, SOD2, SOS2, SOWAHC, SPAG7, SPATA24, SPATA7, SPATS2, SPCS3, SPIN4, SPRY1, SQLE, SRCIN1, SREK1, SRP19, SRSF1, SRSF10, SRSF2, SRSF9, SSB, SSBP1, SSH1, SSNA1, SSR1, SSR2, SSRP1, SSX2IP, ST13, ST6GALNAC4, ST6GALNAC6, STAP1, STARD3NL, STARD4, STARD7, STIP1, STK35, STMN2, STOML2, STRAP, STT3A, SUCLA2, SUCLG1, SUCO, SUN1, SUPV3L1, SUSD3, SUV39H1, SUV39H2, SUZ12, SWI5, SYCP3, SYNCRIP, SYNE3, SYNGR2, SYPL1, TACC1, TADA2A, TAF11, TAF9, TAFA3, TAMM41, TANC2, TARDBP, TARS1, TARS2, TARS3, TBC1D31, TBC1D7, TBCB, TBL1XR1, TBL3, TCEAL9, TCERG1, TCIRG1, TCP1, TDP1, TEN1, TEX15, TEX9, TFAM, TFF1, TFG, TG, TGFBI, TGM2, THAP12, THEMIS2, THG1L, THOC1, THOC3, THOC6, THOC7, THOP1, THYN1, TIAM1, TIMCC, TIMELESS, TIMM13, TIMM17A, TIMM22, TIMM50, TIMM8B, TIMM9, TJP2, TKT, TKTL1, TLCD1, TLCD2, TLCD3A, TLE1, TM9SF3, TMBIM1, TMCO1, TMED5, TMEM101, TMEM107, TMEM109, TMEM126A, TMEM126B, TMEM138, TMEM147, TMEM14C, TMEM154, TMEM171, TMEM183A, TMEM198, TMEM201, TMEM237, TMEM238, TMEM242, TMEM256, TMEM258, TMEM39A, TMEM65, TMEM70, TMEM97, TMPO, TMSB4X, TMX3, TNFAIP1, TNFSF11, TNIP1, TNNT1, TNP2, TNPO1, TNPO3, TOMM22, TOMM40, TOMM5, TOMM6, TOMM70, TONSL, TOP1, TOP1MT, TOPBP1, TOX2, TPBG, TPM1, TRAP1, TRAPPC1, TRDMT1, TRIM28, TRIM36, TRIM37, TRIM59, TRIM62, TRIM66, TRIM7, TRIM72, TRIP4, TRMT5, TRMT6, TRPC1, TRPS1, TRUB1, TSFM, TSLIG3A, TSLIG3B, TSPAN6, TSPOAP1, TSR2, TSSC4, TTC32, TTLL12, TUBA1B, TUBA1C, TUBB, TUBB3, TUBB4A, TUBB4B, TUBE1, TUBG1, TUBGCP2, TUFM, TWF1, TXNDC17, TXNL1, TXNL4A, TXNRD1, TXNRD2, TYW5, U2AF1, U2SURP, UAP1, UAP1L1, UBA1, UBA2, UBA52, UBA6, UBAP2, UBE2E1, UBE2E3, UBE2L3, UBE2T, UBXN8, UCHL1, UCHL3, UCHL5, UCK2, UFSP1, UFSP2, UHMK1, ULBP1, UMPS, UNG, UPK1A, UQCC2, UQCR10, UQCR11, UQCRB, UQCRC1, UQCRC2, UQCRFS1, UQCRQ, USP1, USP14, USP39, USP44, USP5, UTP11, UTP14A, UTP18, UTP4, UTP6, UXS1, VAMP7, VARS1, VAV2, VBP1, VCAM1, VCL, VCP, VDAC1, VDAC2, VDAC3, VEGFB, VMP1, VPS36, VPS54, WARS1, WDR12, WDR18, WDR3, WDR31, WDR36, WDR43, WDR55, WDR75, WDR76, WDR90, WHR1, WNT10B, XK, XPNPEP1, XPO1, XPOT, XRCC2, XRCC3, XRCC5, XRCC6, XYLB, YARS1, YBX1, YDJC, YIF1B, YIPF2, YTHDC2, YWHAB, YWHAE, YWHAH, ZBED3, ZBTB1, ZBTB42, ZC3HC1, ZCCHC3, ZDHHC21, ZDHHC23, ZDHHC6, ZFP69, ZMPSTE24, ZMYND19, ZNG1A, ZNHIT1, ZNHIT3, ZNHIT6, ZNRD2, ZRANB2, ZRANB3, ZW10, ZWINT

Column: pone.0272017.s004.xlsx-Day0_0_0_Top_A-EPSTI1
Caption: them. A full list of genes for each path is provided in S3 and **S4**  Tables of genes in each path of the Adrb2-/- SMARTS model.(XLSX)  Click here for additional data file
Genes (714): ABCA2, ACOT7, ACSBG1, ADAM19, ADAM8, ADAMTS14, ADAP1, ADK, ADORA2A, AFMID, AHNAK, AIFM1, ALCAM, ALMS1, ALPL, ANKLE1, ANLN, ANXA1, ANXA2, ANXA4, AP1S2, ARHGAP11A, ARHGAP19, ARHGAP26, ARL4D, ARL5B, ARMC7, ARSB, ASF1B, ASNS, ASPM, ATAD5, ATF6, ATP10A, ATP2B1, ATP2B4, ATP8B4, ATXN1, AURKA, AURKB, AVEN, AXL, B3GNT5, B4GALT5, BARD1, BATF, BATF3, BCAT1, BCL2L1, BHLHE40, BIRC5, BLM, BRCA1, BRIP1, BSPRY, BUB1, BUB1B, C1QA, C1QB, C1QC, C1QTNF6, CAPG, CAPN2, CARHSP1, CASP1, CASP3, CASP4, CCDC34, CCDC50, CCDC85C, CCL3, CCL4, CCL5, CCNA2, CCNB1, CCNB2, CCNE1, CCNE2, CCNF, CCR2, CCR5, CCRL2, CD160, CD274, CD28, CD38, CD48, CD80, CD83, CDC20, CDC25B, CDC25C, CDC42EP3, CDC45, CDC6, CDCA2, CDCA3, CDCA5, CDCA7, CDCA8, CDK1, CDK2, CDK6, CDKN1A, CDKN2C, CDKN3, CEMIP2, CENPA, CENPE, CENPF, CENPH, CENPI, CENPK, CENPL, CENPM, CENPN, CENPP, CENPV, CENPW, CEP55, CERCAM, CERKL, CHAF1A, CHAF1B, CHEK1, CHST11, CHST12, CHST2, CHSY1, CHTF18, CISD1, CISH, CIT, CKAP2, CKAP2L, CKS1B, CKS2, CLDN25, CLDND2, CLN3, CLSPN, CMKLR1, CMTM7, CNRIP1, COBLL1, COMT, CPD, CPNE7, CREM, CRIP1, CRIP2, CRMP1, CRTAM, CRYBB1, CRYBG3, CSRP2, CST7, CTLA4, CTSD, CX3CR1, CXCL10, CXCR3, CXCR6, CYSLTR2, DAPK2, DBF4, DCTPP1, DENND1B, DENND4A, DEPDC1, DEPDC1B, DGAT1, DGKH, DHFR, DHRS3, DKKL1, DLGAP5, DMRTA1, DNA2, DNAJC15, DNPH1, DOCK5, DSCC1, DSN1, DSP, DTL, DUSP14, DUSP4, DUSP5, DUT, E2F1, E2F2, E2F3, E2F7, E2F8, ECE2, ECT2, EEA1, EGFL7, EHBP1L1, ELMO1, EME1, EMP1, ENDOD1, ERCC6L, ERI3, ERRFI1, ESCO2, ESM1, ESPL1, EXO1, EZH2, F2R, F2RL2, F2RL3, FAM110A, FANCA, FANCD2, FASLG, FBXL2, FBXO48, FBXO5, FBXW8, FCGR2B, FGF13, FHL2, FIGNL1, FNDC9, FOSL2, FOXM1, FRMD4B, FURIN, FUT7, FUT8, FZD5, GABARAPL1, GADD45B, GADD45G, GALE, GALNT3, GBP3, GCAT, GDF11, GDPD5, GEM, GFOD1, GGH, GINS1, GINS2, GMDS, GMNN, GNA15, GNG2, GNPTAB, GPD2, GPR183, GPR25, GPR68, GPRIN3, GSAP, GSR, GTF2E2, GTSE1, GZMA, GZMB, GZMK, GZMM, H1-0, H1-2, H1-5, H2AJ, H2AX, H4C9, HASPIN, HAVCR2, HEATR9, HELLS, HGSNAT, HIP1, HIP1R, HK2, HMGB2, HMGB3, HMMR, HMOX1, HNRNPD, HNRNPLL, HOPX, HRH4, HS3ST3B1, ICOS, ID2, IER3, IFITM1, IFITM10, IFNG, IFNGR1, IFRD1, IL10RA, IL12RB1, IL12RB2, IL18, IL18R1, IL18RAP, IL2RA, IL2RB, ILDR1, IMPA2, INCENP, IQGAP2, IQGAP3, IRAK2, IRF4, ITGA1, ITGA4, ITGAM, ITGAX, ITGB1, ITGB2, JAML, JDP2, KCNK5, KCNK7, KCTD17, KIF11, KIF14, KIF15, KIF18A, KIF18B, KIF20A, KIF22, KIF23, KIF2C, KIF4A, KIFC1, KLF10, KLRC1, KLRC2, KLRC3, KLRD1, KLRG1, KLRK1, KNL1, KNSTRN, KNTC1, KSR1, L1CAM, LAG3, LAMC1, LAMP2, LANCL2, LANCL3, LGALS1, LGALS3, LGALSL, LIG1, LILRB4, LITAF, LMNB1, LPAR5, LPCAT4, LPIN2, LPXN, LRR1, LTK, LY6E, MAD2L1, MAF, MAN2A1, MAP3K8, MAPRE2, MASTL, MCM10, MCM3, MCM4, MCM5, MCM6, MCM7, MCM8, MCOLN2, MDFIC, MED27, MED28, MELK, METRNL, MFSD2A, MICOS10, MID1IP1, MINDY3, MIS18BP1, MKI67, MLF1, MLKL, MMP10, MNS1, MOCOS, MPP2, MPZL3, MSH5, MT3, MTBP, MTFR2, MX1, MXD1, MXD3, MYADM, MYBL2, MYL4, MYL6B, MYO1F, MYO5A, N4BP1, NAT2, NBEAL2, NCALD, NCAPD2, NCAPG, NCAPG2, NCAPH, NCCRP1, NDC80, NEBL, NEIL3, NEK2, NFATC2, NFIL3, NFKBIE, NFKBIZ, NIBAN1, NIBAN2, NKG7, NMRAL1, NPTN, NQO2, NR4A1, NR4A2, NR4A3, NRARP, NRBP2, NRM, NRP1, NSD2, NSL1, NT5DC2, NT5E, NTNG2, NUF2, NUSAP1, OAF, OAS3, OIP5, ORC1, OSBPL3, OSBPL5, OXR1, PALM, PARPBP, PASK, PBK, PCBP4, PCGF2, PDCD1, PDGFB, PEAR1, PERP, PFKP, PGLYRP1, PHF19, PHLDA1, PIAS2, PIAS3, PIF1, PIK3AP1, PIM1, PIMREG, PKMYT1, PLAAT3, PLAC8, PLCD1, PLEK, PLEKHG3, PLK1, PLK3, PLK4, PMAIP1, PMF1, POC1A, POGK, POGLUT3, POLA1, POLE, POLE2, POLM, POLQ, POPDC2, PPHLN1, PPIL1, PPM1J, PPP1R12A, PRC1, PRDM1, PREX1, PRF1, PRIM1, PRIM2, PRKX, PRR11, PRR13, PRSS16, PRSS2, PSAT1, PSD, PSRC1, PTGER4, PTMS, PTPN13, PTPN22, PTPRE, PTPRJ, PTTG1, PXYLP1, PYCARD, PYM1, RAB19, RAB8B, RACGAP1, RAD51, RAD51AP1, RAD54B, RAD54L, RALGDS, RAMP3, RAP1GAP2, RAP2A, RAPH1, RASGEF1B, RBBP8, RCC1, RECQL4, REL, RFC3, RFC4, RFC5, RGS1, RGS16, RHOC, RILPL2, RNASEH2B, RNF216, RNF39, RNF43, ROM1, RORA, RPA2, RRM1, RRM2, RUMY1, RUNX2, RXRA, S100A10, S100A11, S100A4, S100A6, S100A9, S1PR4, S1PR5, SACK1D, SAMD3, SAMHD1, SAPCD2, SCD5, SCPEP1, SDCBP2, SDF2L1, SELENOM, SEMA7A, SERP2, SERPINB9, SGO1, SGO2, SH3BGRL, SHCBP1, SHMT1, SHOC2, SKA1, SKA3, SKP2, SLAMF1, SLAMF7, SLC12A6, SLC19A1, SLC22A15, SLC25A13, SLC25A24, SLC25A53, SLC35D3, SLC39A4, SLC43A3, SLC4A7, SLC68A1, SLC75A1, SLC9A5, SLC9A7, SLC9A9, SLCO3A1, SLCO4A1, SMAD3, SMAP1, SMC2, SMIM24, SMIM3, SMPDL3B, SMTN, SMYD2, SNAI3, SNTB2, SNX10, SNX18, SOAT2, SOCS3, SPAG5, SPC24, SPC25, SPDL1, SPRY2, ST14, ST3GAL4, ST3GAL6, ST7, STARD10, STIL, STK32C, STK39, STMN1, STX11, SUB1, SULT2B1, SWAP70, SYCE2, SYNE1, SYTL2, SYTL3, TACC3, TBC1D1, TBC1D2, TBKBP1, TBX21, TCF19, TFDP1, TFEB, TGIF1, TICRR, TIGIT, TIPIN, TK1, TMEM163, TMEM37, TNF, TNFAIP8, TNFRSF13C, TNFRSF1B, TNFRSF4, TNFRSF8, TNFRSF9, TNFSF14, TNFSF9, TOP2A, TPI1, TPPP3, TPST1, TPX2, TRAIP, TREX1, TRIP13, TROAP, TSPAN2, TSPAN31, TSPAN4, TSTD3P, TTC39B, TTC39C, TTC7B, TTF2, TTK, TXN, TYMS, UBE2C, UBE2S, UCP2, UHRF1, UNC119, UNC119B, UTF1, VAX2, VIM, VSIG10L, WDHD1, WDR62, WEE1, WFIKKN2, XCL1, XDH, XYLT1, YBX3, ZBTB32, ZBTB7B, ZC3H12A, ZCCHC18, ZDHHC2, ZEB2, ZFAND2A, ZGRF1, ZWILCH, ZYX

Column: pone.0272017.s004.xlsx-Day4_-1_2_Bottom_K-PKLR
Caption: them. A full list of genes for each path is provided in S3 and **S4**  Tables of genes in each path of the Adrb2-/- SMARTS model.(XLSX)  Click here for additional data file
Genes (66): ADAM11, ADCY6, ADGRG5, ALS2CL, AMIGO2, AMPD1, AQP1, ATP1B1, BLVRB, CCR7, CCR9, CD74, CD81, CHST15, CNN3, CNR2, CUX1, CXXC5, CYTH3, DAPL1, DDX3Y, ENG, EPHX1, EVL, FILIP1L, GNG11, IFNGR2, IGFBP4, IL6R, IL6ST, IRS2, ITGAE, JCHAIN, JUN, KLF1, LYPD6B, MTSS1, MZB1, NR1I3, NRGN, PACSIN1, PF4, PLAUR, PPBP, PTP4A3, RAMP1, RETREG1, RFLNB, RGCC, RGS10, RPL22, SCG5, SELL, SH3PXD2A, SLC16A5, SLPI, SOX4, ST6GAL1, ST8SIA1, TDRP, TRAT1, TREML2, TSC22D1, TSPAN32, WNT5B, XKRX

Column: pone.0272017.s004.xlsx-Day4_-1_2_Center_J-FXYD7
Caption: them. A full list of genes for each path is provided in S3 and **S4**  Tables of genes in each path of the Adrb2-/- SMARTS model.(XLSX)  Click here for additional data file
Genes (255): ABCA1, ABCB4, ABCG2, ACSL3, ACTN1, ACVR1B, ADA, ADGRG3, AFDN, AFF1, ALDH1A1, ALDH2, ALOX12, ALOX5AP, ANGPT1, APP, ARHGAP29, ARHGAP39, ARHGAP5, ARMCX2, ARRB1, ARRDC4, ART4, ATN1, ATP1B2, ATP6V0A1, BACH2, BASP1, BCL11A, BCL9, BEND4, BEND5, BICDL1, BPHL, BTK, CACNA2D4, CALCRL, CCDC102A, CCDC126, CCDC91, CCN1, CCND2, CD207, CD24, CHST1, CKAP4, CLEC1B, CNGA1, CNKSR3, COX6B2, CPNE4, CREG1, CTSL, CUEDC1, CUL9, DAG1, DAPK1, DENND2D, DERL3, DLG4, DNASE1L3, DNTT, DUSP10, DZIP1, ECM1, EGR3, ENPP4, ENPP5, EPHB6, EPOR, ERMAP, EXT1, F2RL1, FADS2, FCRLA, FGD2, FMNL3, FNTB, FOS, FSCN1, GABRR2, GATA1, GATA2, GFI1B, GGT5, GPX1, GRB10, GRIA3, GSTM5, GTF2IRD1, HCN3, HES5, HSDL1, ID3, IDH2, IFITM2, IFT80, IGF1R, IL4R, INPP5A, IRGM, ITGA2B, ITGA5, IZUMO1R, KCNA2, KCNH2, KCNMB4, KCNRG, KIT, KLHDC1, LDHB, LEF1, LIPA, LMAN1L, LMO2, LRIG1, LRP12, LRRC75B, LY6D, LYL1, MAML3, MAP3K14, MATK, MDN1, METTL1, MEX3A, MFHAS1, MFSD2B, MGST2, MPEG1, MPO, MSGN1, MTURN, MUC13, MYB, MYL9, N4BP2, NAB2, NCF1, NCR1, NDRG1, NFE2, NFIX, NME4, NMNAT3, NPC2, NR1I4, P2RX4, PAK1, PALM2AKAP2, PARD6G, PARVB, PATJ, PCK2, PCP4L1, PDK1, PDK2, PDLIM4, PIK3IP1, PITPNM2, PLA2G12A, PLBD1, PLEKHA1, PLEKHO1, PLK2, PLSCR3, PLTP, PMEPA1, POU6F1, PPIC, PPP1R13B, PRG2, PRICKLE1, PRKAR2B, PTK2, PTOV1, PTPRF, QSER1, RAB3IP, RALGPS2, RARG, RASL11B, RASSF3, RAVER2, RBM38, RCAN3, RCN3, RERE, RGMB, RGS18, RHAG, RHOB, RHOBTB2, RIPOR1, RNASE6, RNF122, RNF130, RPLP1, SAMD14, SATB1, SCML4, SDC1, SELENOP, SESN1, SLC12A7, SLC22A3, SLC38A5, SLC49A4, SLC6A19, SLFN5, SMAD1, SMC6, SNN, SPACA1, SPRED2, SPSB1, SSBP2, STAT1, STEAP3, STOM, STX2, SYDE1, TCF7, TET1, TGFBR3, THRA, TIMP2, TMEM108, TMEM176B, TMIE, TMLHE, TNFAIP2, TNFRSF10B, TNFRSF12A, TNFRSF17, TPD52, TRIB2, TRIM13, TRIM56, TRIO, TSC22D3, TSPAN33, TTC28, TTC3, TUBB1, TULP3, TXNIP, TXNRD3, USP28, WDFY4, ZBTB10, ZBTB4, ZCWPW1, ZNF318, ZNRF1
